Source: Rummagene, which extracts columns of genes from supplementary tables. Genes are given as human symbols even where the study used another organism, and not in the table's order.

Genes (6): CYP1A1, CYP1A2, CYP1B1, CYP2B6, CYP2E1, CYP3A4
Column: v1.xml-Table_2-CYP_enzymes

Paper: PMC5067181
